Paper: PMC4860404 (part 2 of 3)
Source: Rummagene, which extracts columns of genes from supplementary tables. Genes are given as human symbols even where the study used another organism, and not in the table's order.

Column: Table2.XLSX-Z_DEG-Unnamed_2
Genes (448): SHCBP1, SPAG6, CSTF3, MDH1, SLBP, RMC1, GRN, HSD3B7, HSP90B1, MOS, PCNA, PTN, SLC6A4, CCDC24, ACTC1, C5orf34, STK39, UTP11, GSX1, ARPC5, GPS2, DDX19B, MCEE, IDH3A, MPP1, CCNH, FOXN4, ATP2A2, TRAM2, PDE6H, LGALS9, RUNX2, FANCA, TEKT2, NR4A3, MIS12, TM9SF4, SLC16A3, LEPR, GALC, XRN2, ASNS, CDK7, MYOG, FBL, GMNN, METTL8, ELAVL4, EIF1B, PIWIL1, ECD, F8A1, CYB5A, PRRG1, HMMR, SRPK1, PDIA4, ELAC1, MLC1, FBXO15, LPL, RACGAP1, PRMT7, FGB, SUPT16H, PLK1, HSD17B12, FGFR4, BCAN, GFER, TRMO, UBL4A, POLM, CTRB2, JMJD6, DNAI4, MANBA, CLDN6, OLIG3, AGR2, DCUN1D5, PLXND1, DPYSL5, LFNG, ARIH1, UBA3, HOXA11, RCC1, PAICS, CRHBP, ZFAND5, SHMT1, RMP64, TBP, NEUROD4, ZNF598, BLNK, DLL1, SMC2, SLC16A9, PRTFDC1, ANKFY1, INS, VAX1, TRABD, ETFA, MCM4, SPACA9, ZNF729, CNOT6, RPL7L1, SPATA4, ANXA4, VCP, GJA9, CELA2A, RPP14, CRYBB2, SDCBP, ASZ1, TGDS, NUP155, SEH1L, NMRK2, PELO, AGPAT4, HABP4, OVCH1, ASCL1, ACOT1, SNRPA, OCIAD2, PEX12, NKX2-3, IFT122, SYT4, PUS1, E2F6, CASP2, PTPN6, RRM2, PA2G4, ECT2, LONP2, HEY1, PHEX, SLC35E1, UBE2H, GTF2A1, MMP14, RAD18, GEM, YPEL4, RIPOR3, UCHL1, ZDHHC24, MX2, GPI, EXOSC6, TM9SF3, PLEK, GEMIN4, IRF7, AMY2A, SMN1, TSPAN6, FGG, MX1, FZD2, MDK, CYP11A1, HNMT, RIPK2, XRCC3, HSPD1, CD53, MAD1L1, USP1, NCBP3, PHF5A, TK1, FECH, NAP1L1, ACTR5, MPZ, STAM, GOPC, KMT5B, ADA, G3BP1, TBPL2, IFI44, ADAM8, MGLL, DDX39A, FOXA2, CCNB1, RRS1, CAD, ZAR1, PPP1R3B, HOXC13, CAP1, CAPRIN2, UCK2, CCDC146, HM13, CCNA1, PAX6, THOC6, DRC2, PHF23, ADPRHL1, PPIH, SNUPN, AK9, NPLOC4, YWHAQ, MB, FUT7, TACC3, ALKBH5, PTRH1, ALG1, S100A1, RTF1, SNRPB2, CDH23, AANAT, SLIT3, ARG2, GTF3C5, F3, GLRX5, SOX14, EOMES, IGF1R, PON2, ERBB2, MMP9, BMAL2, MCM2, SURF2, PPP1R7, DDX18, PRSS27, NET1, PRPF31, CDC5L, NEK2, MKRN2, SMARCAD1, NUMBL, TNPO2, P2RX4, THBS3, PPP2R2A, KIF11, EFNB1, MCOLN3, KPNA2, THOP1, ACADM, TAC1, FNBP1L, C8orf76, HYOU1, MED26, NUP50, STAT3, HPRT1, ODAD4, ATIC, RPA2, LRRC42, LLGL1, IFRD2, SH3BGRL, FKBP9, CENPN, ST6GAL1, FURIN, HPF1, DAZ2, DAO, EIF6, ALG3, FGF16, LMAN1, CDC27, BRD2, MUS81, LYPLA1, CRYGA, ZCCHC8, TYMS, RHOG, BTC, TM2D1, TRAIP, DTL, FEN1, MIER3, RAP1B, DET1, NUP58, THOC3, TNFAIP6, ANXA2, LGALS1, KIFC1, TIMM9, EPHX1, POLD1, PARS2, KPTN, SAP18, BCS1L, SMAD2, MCOLN2, TMEM38A, LAMC2, XAF1, CTHRC1, MOV10L1, CDH2, CLDN4, PUS7L, SOX2, SPOUT1, IMPDH2, CCNA2, KATNAL2, ENTPD2, VIM, PDP2, HBE1, MAPK3, CENPK, CLEC4E, GABRA4, POLA2, DNMT1, DDX27, ABHD18, NME4, UBA52, SMC4, CCNB2, MELK, DCAF10, PDCD7, SLC35B1, NUTF2, FICD, FBXO5, SNRPD3, HOXB13, IRF6, RRM1, ATF3, ALDOA, SPTAN1, MEIG1, TUBA4A, IMP4, DCTPP1, NCF4, GDF9, TAF5L, PRICKLE1, TRMT11, TAF1A, LPIN1, PSME3, SART3, YIPF7, IFT54, PAQR5, SASS6, NRARP, BSG, B4GALT1, SOX4, RSAD2, CAT, SCAMP2, ARK2N, MYL7, PGLYRP2, OSBPL6, GTSF1, CBX2, TF, SLC25A51, ZP3, RBM7, SOX11, ZMYND19, RMI1, BTG4, GUCY1A1, POLD2, TUBB, DCTD, TM9SF1, AQP9, APEX1, RPS24, WDR75, FBXL14, ENTPD3, IDH3G, HAPSTR1, HPX, TRIP13, AMY2B, KIF23, H3C1, MYBPC1, PDIA6, PDLIM4, BAIAP2L1, LIMK2, GINS3, CDC20, AHCY, PER3, PIH1D2, PCGF1, KBTBD4, ATP5F1A, ATG4C, ATP1B1, MRPS18B, RFC5, FGFBP3, MRPL3, MCM5, MYC, UBE2W, SPINT1, NONO, SCARB1, CDH1, JUN, NRP2, CASP7

Column: Table2.XLSX-MRZ_common-Table_S2-4_DEG_common_among_mouse_rat_and_zebrafish_SCI_at_3_dpi
Genes (8): JUN, ARPC5, STAT3, ANXA2, RAP1B, VIM, CD53, TUBB

Column: Table2.XLSX-Z_opposite-Table_S2-5_DEGs_showing_opposite_differential_expression_between_zebrafish_and_mouse_rat_SCI_at_3_dpi
Genes (12): F3, NAP1L1, ENTPD3, USP1, ATP1B1, MCM4, PCNA, CENPK, TRIP13, BCAN, SCAMP2, KPNA2

Column: Table2.XLSX-Z_unique-Table_S2-6_DEG_unique_in_zebrafish_SCI_at_3_dpi
Genes (337): PUS7L, CAT, HYOU1, BAIAP2L1, PIH1D2, GEMIN4, PON2, GALC, TEKT2, S100A1, PER3, PPP1R3B, KATNAL2, YPEL4, RPS24, DET1, GEM, TF, ALG1, MDK, MYL7, RCC1, IRF7, FOXA2, MEIG1, ZNF598, GPI, NR4A3, FOXN4, UBA52, HOXC13, THOP1, ACTC1, CDH1, SPINT1, SPOUT1, LIMK2, SH3BGRL, NONO, CTRB2, THBS3, AMY2B, TNFAIP6, AK9, PPP2R2A, PPIH, CCNB1, LFNG, PCGF1, INS, GTF2A1, CYP11A1, SUPT16H, TRMO, ODAD4, SLC6A4, DRC2, POLM, MYOG, RIPOR3, NCF4, PRTFDC1, DDX18, RMC1, PRSS27, TBP, TYMS, CTHRC1, WDR75, MRPL3, PSME3, TM2D1, NME4, SASS6, TRMT11, SPATA4, SOX2, MIER3, TRAM2, CDC5L, FBXO15, TM9SF4, RRS1, PHF23, NUP50, MCEE, E2F6, ARIH1, CDH23, ZDHHC24, KIFC1, GINS3, HOXB13, SPTAN1, CCNA1, ATP5F1A, NCBP3, ANKFY1, CDC27, CELA2A, RPL7L1, FICD, ARG2, BTG4, ALDOA, ASCL1, RMI1, ECT2, CASP2, SRPK1, FGB, PLK1, ERBB2, IFRD2, XRN2, ARK2N, MYC, VAX1, TMEM38A, TK1, GPS2, UBE2W, ZMYND19, IFT54, NUMBL, CENPN, NUP155, RBM7, DCAF10, VCP, TIMM9, LRRC42, MELK, EXOSC6, PEX12, ACADM, SOX14, POLD1, UCHL1, HPX, MB, PHF5A, GJA9, BTC, SLBP, YIPF7, ADPRHL1, IDH3G, MCOLN2, SPACA9, OCIAD2, STK39, LAMC2, SAP18, PARS2, PIWIL1, P2RX4, BMAL2, ENTPD2, HAPSTR1, TAC1, HMMR, FGFBP3, YWHAQ, ACOT1, SNRPB2, ATF3, HPF1, EFNB1, LEPR, NEUROD4, MX2, MIS12, DNMT1, UBA3, CDH2, EIF1B, KBTBD4, PLXND1, CCDC146, DPYSL5, CSTF3, UTP11, ZCCHC8, PRPF31, BRD2, ZAR1, B4GALT1, HBE1, TRABD, GTF3C5, APEX1, FGF16, PDE6H, DAO, SLC35E1, IFT122, MPZ, EOMES, SNRPA, MCOLN3, MMP9, SMAD2, AANAT, PRMT7, TAF1A, AMY2A, JMJD6, IGF1R, H3C1, SLC35B1, TGDS, F8A1, MX1, KMT5B, PDIA4, RFC5, GLRX5, HPRT1, ZFAND5, CRYBB2, EPHX1, GFER, ACTR5, SHMT1, NUP58, KIF23, SLC16A9, ABHD18, PTPN6, DCTD, CCDC24, THOC3, METTL8, RPA2, FBXL14, EIF6, ZNF729, PPP1R7, FUT7, MED26, SNRPD3, PDP2, IRF6, CYB5A, SLIT3, ASZ1, SLC16A3, ALG3, MUS81, GSX1, IFI44, PTRH1, DTL, MOV10L1, GOPC, TNPO2, PAQR5, OVCH1, ECD, RIPK2, TSPAN6, SMARCAD1, TAF5L, SART3, TM9SF3, MKRN2, GTSF1, PRICKLE1, CBX2, PAICS, DNAI4, RHOG, AGR2, TM9SF1, MAPK3, FGG, ETFA, LONP2, FURIN, C5orf34, MYBPC1, MAD1L1, HSPD1, GABRA4, FECH, PUS1, HOXA11, PDCD7, BSG, PGLYRP2, FGFR4, CAPRIN2, GDF9, SLC25A51, HSP90B1, AQP9, PHEX, ADAM8, TBPL2, XRCC3, POLA2, NPLOC4, NEK2, KPTN, SPAG6, AGPAT4, RTF1, PAX6, ALKBH5, HSD17B12, DAZ2, NKX2-3, RMP64, CCNA2, CLEC4E, DDX19B, CLDN4, LYPLA1, MOS, RPP14, CCNB2, LPIN1, STAM, C8orf76, OLIG3, MPP1, CLDN6, NMRK2, LLGL1, TRAIP, FNBP1L, ZP3, SURF2, DLL1, FANCA, CRYGA

Column: Table2.XLSX-MR_unique-Table_S2-7_DEG_unique_in_mouse_and_rat_SCI_at_3_dpi
Genes (481): NHP2, CCDC127, EZH2, ZDHHC2, TSPO, NTRK2, CPLX1, NT5E, VASP, SLCO3A1, SNX7, NMT1, SERPINB1, LRRC4C, KLHL4, TNFRSF1A, OTULINL, WDR1, NEK6, CCDC80, DBP, WDR77, RHOA, SMARCA2, EIF4A1, S100A13, KCND2, FN1, FDPS, TMEM163, ELOA, GNAI1, NPTX1, GMFG, FNDC3B, RGS7BP, PF4, SERP1, CTSH, LITAF, MAPRE1, SAT1, DIPK2A, MT3, EHD4, SLC24A2, IL13RA1, PACSIN1, RNASE4, MT1E, IGFBP2, SLC7A11, COL4A2, MGST1, PPP2R1B, CLN5, CP, SLC25A24, PABPC1, HYCC2, CHGB, EEIG2, CCNG1, MAP2K3, CTTN, DGKG, ATL2, NIPA2, DUSP6, TLCD1, HS3ST1, STXBP1, NCDN, STAU2, AXL, EIF1AY, GSPT1, MFSD6, PRRT1, NXPH1, CAMK2G, C21orf91, IQSEC3, THY1, CD83, RPL10A, CAPN2, HNRNPF, NRXN1, SURF4, MYH9, LGALS3, JAM2, SEC61B, SEL1L3, NKIRAS1, PXN, ATP6V0E1, SLC1A1, DCN, ARF6, ZFTRAF1, LMNB1, ANXA11, NSF, CCN2, COLEC12, CD44, GPX1, GNAI3, NAP1L5, AKAP19, ALDOC, ERMN, RPLP0, RAPGEF5, F13A1, ANKRD28, GRIA3, HMGB2, DAB2, GPR68, SLC4A4, IFITM2, OGFRL1, PRKACB, PTBP1, SSR1, GCH1, HSPA1A, SERPINI1, LRP11, PRSS23, LMNA, NFKBIA, LRRFIP1, ARMH4, CX3CL1, NRCAM, COL4A1, FGF12, GABRA2, ABCB1, RGS5, ARHGAP11A, PNMA8B, NES, ZDHHC20, TNFRSF11B, DACT3, CLASP2, BZW1, ELOVL6, HTR2C, CD99L2, SOAT1, OTUD1, IQGAP1, PSME2, GPD1, CMTM6, ANXA1, ABHD3, RAB8B, PTPRC, NALCN, SLC30A7, EEF1D, PRKAG2, PANK1, PEG3, AHCYL1, HHATL, TMEM229A, LDHA, ARPC2, SLC12A5, CDH10, SHMT2, RAP2B, GADD45A, BTBD3, LSAMP, TTC3, SRGN, RAB3A, TMEM35A, PYCARD, TGFBI, SLITRK1, DUSP1, NUP93, DNAJC6, MCL1, GDAP1, TYROBP, RHOC, CHPT1, DNAJC27, CALU, MYT1L, PLPP5, NDRG4, THSD7A, THRSP, JPT1, EGR1, SQLE, DIXDC1, PDPN, KCNAB1, IER3, NME2, STT3B, SV2B, GMPS, TWF1, HEATR5A, PFN1, ZWILCH, PLS1, MDFIC, CADPS, PPP3CB, LHFPL2, ATF1, BAX, RAC2, TMEM176B, TRIM2, HNRNPAB, CREM, NQO2, CAMKK1, PLCB4, LAMB2, GDA, CRYZL1, NECTIN3, SLC6A1, RND2, FYRD1, CAPG, PRKCE, LRATD1, EZR, HAPLN4, PPTC7, P4HB, ITPRID2, DCUN1D4, FGL2, ANXA7, VCAM1, PNKD, MT1H, TGFBR1, HOXB5, OSTF1, RIOK3, ADAMTS1, RUNDC3B, CSTB, CHSY1, MEMO1, GRM3, LYN, LGMN, PCDH8, CTSS, LMBRD1, CAMTA1, LIG1, LCP1, HSPB8, SLC3A2, SEC61A1, RBMS1, RUNX1T1, IER5, SEMA5A, PPP1R14B, DGKB, EHD2, PADI2, TGM2, SLC6A15, KITLG, GLIPR1, TM4SF1, TMEM43, TCEAL1, TMOD3, OPCML, ABCG2, CTSV, PCDH7, ID4, INA, ANO6, PLCB1, TMEFF1, YBX1, ITGB1, RAB40B, HIF1A, ARPC1B, CD302, NIBAN2, TTLL7, SLCO2B1, KLF6, MSN, SATB1, PCDH20, PDGFRA, PTGDS, DNAJC3, NLN, SGK1, LAMC1, FAIM2, LPAR6, LGI3, GCNT2, RDH10, ST8SIA3, OCLN, S100A11, FXYD7, KCTD4, FGF13, CHST2, DHRS3, FKBP5, PITPNM1, HEXB, PGRMC2, TMEM176A, ARAF, CNIH4, ELOVL4, COL3A1, SPOCK2, CDC42SE1, PMEPA1, CRELD2, PCLAF, RPSA, ACTN1, INPP4A, GGH, RAI14, DDX21, NINJ1, FGF9, S100A6, SRXN1, GPRASP1, CTTNBP2NL, SGPL1, DNAJB11, SLC24A3, SPOCK3, SYT1, ABHD8, PTPN12, APLNR, CCT4, THBD, ELAVL1, KPNB1, THBS2, ATP1A3, VRK1, APRT, MAPT, FXYD5, PPP2R2B, CPOX, FRMD5, LDB2, ELK3, ENPP2, FEZ1, ATP2B2, SSR4, ATL1, OGN, GAL, TSPYL4, RAB6B, DNM1, SEC11A, CHD6, GPM6A, RACK1, CIB2, EMP1, CFH, TXN, CLSTN1, BIN3, SPARCL1, COL1A2, FOS, TMEM106B, PSIP1, GPRC5B, IL17RA, UGT8, KIDINS220, STMN1, ITGB2, NAP1L2, TXNRD1, DIPK1B, TIMP2, NTM, S100A10, AEBP1, MAGEE1, USP9X, PCDH9, C1QB, SCN7A, CLIC1, CLDN10, ODC1, VSNL1, CARD19, IL33, CAVIN3, ARPC3, MGP, DDAH1, MBD2, VAMP1, RPL18, RRAS2, SAR1A, CTSB, SHROOM2, ETF1, TMEM150C, FABP7, ATP1A2, TNFRSF12A, UBE2D3, RBM3, ELMOD1, AK2, GPR34, MRC1, IL1RAP, SF3B1, NAV2, VCAN, CALCA, RAD23B, EDEM1, CYBA, PLEKHH1, PIGA, COL4A5, IFI30, DDR2, AR, CLEC7A, CCND1, TSPAN7, RIT2, GUCY1B1, NAP1L3, CEND1, SLC39A1, TXNDC17, BNIP2, GLRB, C1QC, HSPB1

Column: Table2.XLSX-Z_specific-Table_S2-8_DEG_specific_for_zebrafish_SCI_at_3_dpi
Genes (349): IFT54, GTF3C5, MRPL3, FURIN, EIF6, CCNB1, TBPL2, SNRPB2, CAT, XRCC3, CDH23, PARS2, PAICS, DAZ2, DPYSL5, ECT2, GOPC, UCHL1, S100A1, EPHX1, PDE6H, DTL, USP1, FGFR4, SURF2, FBXL14, NUP58, ECD, EOMES, GABRA4, TM2D1, YWHAQ, MCOLN2, SCAMP2, DNMT1, CYP11A1, MUS81, MIS12, TF, LPIN1, TGDS, FOXA2, FNBP1L, VCP, OVCH1, MYC, NEUROD4, TM9SF3, ASCL1, NPLOC4, BTC, METTL8, PRSS27, OCIAD2, CCDC24, ASZ1, FBXO15, ZCCHC8, FGB, ADPRHL1, AMY2B, MELK, THOC3, SLC35B1, SPTAN1, SRPK1, PTPN6, BRD2, AANAT, KIFC1, H3C1, DLL1, ACTC1, RPP14, PCNA, GTSF1, KPTN, ALG3, SOX2, RIPK2, SLC16A3, RMP64, TEKT2, IFT122, ATP5F1A, C5orf34, PHF5A, ABHD18, PPP1R3B, TM9SF1, MAD1L1, TM9SF4, C8orf76, TBP, NUP50, ARIH1, BTG4, MOV10L1, NR4A3, TSPAN6, E2F6, JMJD6, UTP11, GALC, IRF6, IGF1R, STAM, PRPF31, TAF5L, MCEE, GINS3, ACTR5, RPL7L1, CENPN, LAMC2, CTHRC1, ZMYND19, RFC5, RPA2, ALG1, MDK, PUS1, DDX18, UBA52, SMARCAD1, HSP90B1, MB, PON2, DRC2, CLDN4, IRF7, ENTPD2, PPP2R2A, GTF2A1, PRICKLE1, HOXA11, HYOU1, NME4, HBE1, PDP2, MIER3, THBS3, DCTD, TAC1, AGPAT4, KMT5B, CDC27, TK1, PPIH, IDH3G, MCOLN3, RPS24, CLEC4E, DDX19B, PDIA4, UBE2W, ZNF598, TIMM9, HPF1, IFRD2, AMY2A, SASS6, GEMIN4, XRN2, POLM, UBA3, CLDN6, KATNAL2, AGR2, MAPK3, FECH, EFNB1, PCGF1, ACADM, FANCA, CRYGA, ENTPD3, ZP3, PHF23, PRTFDC1, STK39, PSME3, SPAG6, SLC35E1, ATF3, MMP9, WDR75, CBX2, SLIT3, DCAF10, FICD, MEIG1, PER3, SPOUT1, GPI, MYL7, NKX2-3, CAPRIN2, IFI44, MX2, TYMS, SUPT16H, HOXC13, TMEM38A, CTRB2, TRIP13, MED26, ATP1B1, ODAD4, SLC25A51, PLXND1, CYB5A, GFER, ACOT1, PGLYRP2, TRMO, PLK1, LFNG, FGG, MPP1, HPRT1, MOS, LYPLA1, LEPR, FGFBP3, TNFAIP6, BAIAP2L1, BMAL2, SLC16A9, AQP9, ALDOA, GPS2, RHOG, RCC1, VAX1, ZDHHC24, PIH1D2, MX1, HSD17B12, CELA2A, PEX12, TRABD, BSG, FGF16, SPATA4, NAP1L1, GJA9, RIPOR3, CSTF3, YPEL4, BCAN, NCF4, SAP18, B4GALT1, SPINT1, HMMR, FUT7, SLC6A4, F3, GDF9, PAX6, DET1, CCNA1, CRYBB2, CCNA2, MCM4, FOXN4, F8A1, POLA2, ALKBH5, PUS7L, EXOSC6, HSPD1, LRRC42, THOP1, KIF23, TRMT11, ARG2, RBM7, CDC5L, RRS1, SART3, EIF1B, HAPSTR1, INS, SNRPD3, NONO, GEM, TNPO2, MKRN2, LIMK2, SLBP, CENPK, SNRPA, ADAM8, CASP2, GSX1, LONP2, ARK2N, NEK2, AK9, DAO, TRAM2, ERBB2, LLGL1, NMRK2, CCDC146, GLRX5, KPNA2, DNAI4, KBTBD4, RTF1, MYOG, NUMBL, PIWIL1, PPP1R7, P2RX4, SH3BGRL, HOXB13, NCBP3, MYBPC1, SOX14, NUP155, PAQR5, ETFA, SMAD2, RMC1, CDH2, YIPF7, POLD1, CCNB2, SPACA9, PRMT7, RMI1, TRAIP, ZFAND5, HPX, SHMT1, ZAR1, PDCD7, PTRH1, PHEX, ANKFY1, CDH1, TAF1A, APEX1, OLIG3, ZNF729, MPZ

Column: Table2.XLSX-MR_specific-Table_S2-9_DEG_specific_for_mouse_rat_SCI_at_3_dpi
Genes (431): RHOA, MCL1, RAB6B, SRXN1, MT1H, KITLG, SGK1, TXN, CHD6, TWF1, HSPB8, CYBA, SLC25A24, CLSTN1, DNAJC27, HHATL, DDAH1, CLASP2, FEZ1, SEC11A, RUNDC3B, PLCB4, EMP1, SERPINI1, AXL, SV2B, ANO6, TRIM2, NAP1L1, GRM3, SURF4, NEK6, VASP, LITAF, F3, SLC3A2, USP9X, ID4, NTM, GRIA3, PTPN12, BCAN, CTSV, NINJ1, LRRFIP1, SLC6A1, PYCARD, RBMS1, RIT2, TNFRSF12A, RPLP0, FRMD5, PGRMC2, CADPS, PSME2, DBP, PCDH9, FGF12, MCM4, CD99L2, ZDHHC20, CCDC127, UGT8, MBD2, ST8SIA3, LDHA, IL1RAP, PANK1, GCNT2, TRIP13, LRATD1, SLC39A1, TMOD3, SNX7, KIDINS220, MYT1L, NAP1L5, DIPK1B, CTTN, NKIRAS1, DUSP1, PPP2R1B, FXYD7, IL33, ATL1, NFKBIA, SGPL1, GPR68, PPP2R2B, SLC24A2, GLRB, MGP, CAPN2, MAPT, PABPC1, AR, LHFPL2, ANKRD28, NHP2, RAI14, EIF4A1, LMBRD1, CAVIN3, RND2, ATL2, MRC1, TMEM150C, ELMOD1, EZR, IL13RA1, PCDH20, THRSP, KCTD4, MAP2K3, FN1, ITGB1, WDR1, SEMA5A, TSPYL4, STMN1, OTUD1, EDEM1, HTR2C, CHPT1, PEG3, PCNA, SPOCK3, GNAI3, KLHL4, ATF1, RACK1, EEF1D, CCN2, INA, PTBP1, ENTPD3, KPNB1, NCDN, TGFBI, VAMP1, C21orf91, CP, PLPP5, OTULINL, COL4A1, PCDH7, ANXA1, CENPK, DAB2, SYT1, PDPN, DGKG, ANXA7, SAR1A, ATP1A2, DNM1, PPP3CB, CSTB, CCNG1, GADD45A, UBE2D3, THSD7A, CDC42SE1, GSPT1, FXYD5, CALU, GUCY1B1, TTC3, THBS2, GDAP1, FKBP5, CX3CL1, SPOCK2, BIN3, DCUN1D4, NAP1L3, ATP2B2, AHCYL1, C1QB, HAPLN4, LPAR6, NXPH1, MSN, ARPC1B, FOS, LCP1, FAIM2, CRYZL1, ODC1, CHST2, TXNDC17, NES, GPD1, STAU2, ENPP2, NME2, IFI30, GABRA2, DIXDC1, PNKD, TMEM43, SSR4, LRRC4C, APRT, ZFTRAF1, HSPA1A, LGALS3, GDA, GLIPR1, RPSA, NAP1L2, LDB2, SOAT1, NAV2, OSTF1, IL17RA, ITGB2, F13A1, SLCO3A1, DGKB, TSPAN7, PLS1, PRSS23, KLF6, BNIP2, CLDN10, ARMH4, BTBD3, KCND2, DNAJB11, RPL18, TCEAL1, SLC30A7, CAMKK1, LGMN, NALCN, CLEC7A, FNDC3B, ZWILCH, PCDH8, SEC61A1, DDX21, SF3B1, TGM2, ARHGAP11A, ALDOC, TXNRD1, IER3, CMTM6, SLITRK1, PLEKHH1, VSNL1, CPLX1, SLC6A15, RAC2, OPCML, PITPNM1, SATB1, AKAP19, ARPC3, NECTIN3, CHGB, PXN, ACTN1, AK2, LMNB1, CARD19, ELOVL4, TMEM163, FYRD1, VRK1, EZH2, YBX1, THBD, PPP1R14B, CPOX, NLN, CIB2, MFSD6, RPL10A, CTTNBP2NL, BZW1, RAB40B, RRAS2, DACT3, NIPA2, DUSP6, PRKAG2, SSR1, MAGEE1, S100A10, FGF13, EGR1, LAMC1, PMEPA1, CLIC1, PRRT1, RBM3, GAL, LIG1, ELK3, CD44, CDH10, NPTX1, GMFG, HSPB1, ELOA, ANXA11, NDRG4, PF4, CALCA, NIBAN2, ELAVL1, JPT1, C1QC, SHROOM2, IFITM2, RAD23B, SERP1, PRKACB, PTPRC, FGL2, TSPO, LSAMP, GPX1, ATP1B1, RGS7BP, SEC61B, SHMT2, TNFRSF1A, GCH1, SPARCL1, ABHD8, ARF6, TMEM35A, RAPGEF5, S100A6, KCNAB1, TYROBP, CNIH4, SCAMP2, SAT1, CREM, NSF, LGI3, SRGN, CRELD2, ARPC2, APLNR, PPTC7, EIF1AY, LYN, CAMTA1, PACSIN1, MYH9, CAPG, SLC12A5, RDH10, ADAMTS1, SMARCA2, THY1, IQSEC3, CLN5, HMGB2, BAX, HYCC2, STT3B, CD83, MT1E, NRXN1, TTLL7, S100A11, PCLAF, RHOC, HIF1A, PSIP1, SLC7A11, P4HB, IQGAP1, EHD4, IER5, PFN1, NMT1, GNAI1, MDFIC, ATP6V0E1, PADI2, HOXB5, PLCB1, CEND1, KPNA2, NTRK2, CAMK2G, CTSB, PRKCE, GPM6A, MAPRE1, RIOK3, DNAJC6, GPRASP1, ERMN, USP1, TLCD1, NRCAM, MEMO1, LRP11, TMEFF1, CCND1, HNRNPAB, GPRC5B, FGF9, SLC24A3, PTGDS, RAP2B, DIPK2A, ETF1, ATP1A3, ARAF, RUNX1T1, NUP93, STXBP1, HNRNPF, TM4SF1, RAB3A, VCAN, LMNA, COL4A2, NT5E, ABHD3, ELOVL6, RAB8B

Column: Table4.XLSX-zebra-Unnamed_1
Caption: The predicted transcriptional regulators with normalized enrichment scores (NES) >3.5 are shown in Table **S4**  Transcription factors potentially regulating DEGs specific for zebrafish SCI or mouse/rat SCI. S4-1, Transcription factors potentially regulating DEGs specific for zebrafish SCI; S4-2, Transcription factors potentially regulating DEGs specific for mouse/rat SCI  Click here for additional data file
Genes (9): E2F1, TF, HES2, SIN3A, E2F4, FOXM1, MYC, TFDP1, E2F7

Column: Table4.XLSX-mouse_rat-Unnamed_1
Genes (5): TEAD4, TF, POLR2A, NFIC, JUND

Column: Table1.XLSX-rat_DEG-Unnamed_2
Caption: using BioMart (Smedley et al., 2015). The list of DEGs is shown in Tables **S1**  DEGs in each SCI model and the overlap at 1 dpi. S1-1, DEGs in mouse SCI at 1 dpi; S1-2, DEGs in rat SCI at 1 dpi; S1-3, DEGs in zebrafish SCI at 1 dpi; S1-4, DEGs common among mouse, rat, and zebrafish SCI at 1 dpi; S1-5, DEGs showing opposite differential expression between zebrafish and mouse/rat SCI at 1 dpi; S1-6, DEGs unique in zebrafish SCI at 1 dpi; S1-7, DEGs unique in mouse and rat SCI at 1 dpi; S1-8, DEGs specific for zebrafish SCI at 1 dpi; S1-9, DEGs specific for mouse/rat SCI at 1 dpi  Click here for additional data file
Genes (1369): DYNLRB2, GGT7, TXN, ACTR3, CAMKK1, LIG1, MOSPD3, HAPLN4, USP13, PPM1K, NOL4, KIF3C, SLC6A1, MAP2, PYGB, CERK, ROBO2, PLCD1, LINGO1, ADA, RGS7, ADM, NEFM, PPP1R14B, MLC1, LIX1, LYN, CAD, AKT2, CENPI, SNAP25, GPR34, AHCYL1, APBA2, APBA3, OLFML1, ATP2A2, ANXA4, PPP1R14A, SLC39A1, GNG11, C17orf75, ASAH1, PPP1R3C, FBXL6, CXCR4, MAPKAPK2, ZC3H7B, PSIP1, OGFOD1, KIFAP3, SYT11, ALDH16A1, CTBS, SLC6A9, GTF2A2, H2AZ1, MBOAT2, MGP, CMTM3, TNFSF13, KCNS3, SLCO3A1, EEF1B2, IRGQ, KLHL6, MAP1A, NRP1, SORT1, SLC6A6, PSAT1, NR1D1, KDELR3, VAV1, SRD5A3, MYADM, SLC31A2, TTLL7, NUTF2, DCTPP1, HES1, RCN2, GRM3, CNDP1, MAGI3, IL18BP, CLEC7A, ATP1B2, APRT, GPNMB, ALDOC, RGS17, TGFBR1, DTYMK, THY1, UBE2K, PCDH7, SPAG5, CD86, DGAT2, PLEKHF2, PCDH20, IQGAP1, CMTM7, MTMR4, VASP, NDRG4, CHID1, DYNLL2, CLASP2, MT1E, LIPA, ARPC5, BCL2L2, H2AX, THRSP, VPS36, GPRC5B, TTC13, RGS10, AKAP19, ITGB1, ETHE1, TGFB1I1, DCN, BAX, FHL3, LOX, PPP2R2B, NAP1L3, LMAN2, RRAGB, CENPK, SH3BGRL3, BACE1, MAGOH, GINS4, RPL15, PEX19, IL13RA1, BCOR, HBB, CAPRIN1, TMEM47, TMEM179B, HEY2, NALCN, NFKBIA, RNFT2, SNRPC, CCDC22, HMOX1, EIF1AY, TSPAN12, CFAP410, PTPRJ, VGF, VAMP1, BRSK1, PROM1, SELENOH, RAP1B, TAGLN3, DNAL1, CORO1B, EMP1, BCKDK, ATP6V0E1, HLA-DMB, PLEKHG3, SLC5A7, MFSD6, AKTIP, PPM1G, REXO2, CD44, GJA1, HAT1, RAB13, NGRN, FGF13, MMP14, SGPL1, ERP29, CHMP6, HABP4, ID4, NLN, CX3CR1, TRAK2, AHCY, VSIR, COL5A2, GNAO1, GUSB, CA14, RNF182, IER3, RAC2, UMPS, CAP1, PSME1, BID, SGCB, PRELID1, TRIM25, PRPH, LGMN, FURIN, GASK1B, HLA-DMA, MAPT, DUSP6, TM7SF2, ASS1, CLSTN2, SLC3A1, NSF, IFI35, ARNT2, PSME4, GDAP1, PRR13, TACR1, TXNDC17, NUP85, DNAJB2, SYNPR, PCDH9, NCDN, ZC3H6, SEC24D, UGDH, IMPDH2, DGAT1, RNF149, NUP205, TM2D3, RPP40, LSAMP, CIAO2A, ST6GALNAC3, IRF9, LTA4H, STEAP2, PSTPIP1, TMED9, ELAVL2, DIPK1B, PLEKHO1, EDEM1, MCRS1, FLYWCH1, RHOA, BCAN, AXL, UAP1L1, PTGDS, HSD3B7, HEY1, INO80C, CHPT1, C12orf43, ADARB1, PCLAF, SCG3, CNTF, CD48, HDAC1, VAMP2, TMX2, STMN3, PPP2R1B, SEC24A, PTPN4, HOXB5, CAV1, ARMH4, CIT, ZCCHC24, SHISA5, WASF1, SLC38A1, FMO5, TMEM176A, LSM5, PTBP1, MBD2, HTATIP2, NECAP2, HSPB1, CCDC92, DUSP15, TSPYL1, HMGCS1, DRAM2, GNPTAB, SLC38A10, FAIM2, CAMK2N1, RPSA, FBXO21, HEATR5A, ARHGAP42, KCNA6, TMED3, JDP2, SLC17A6, RAB3A, MOG, DYNC1LI2, C3, LDHA, ABHD3, SLC15A3, YPEL5, C6orf136, LDHB, PPP1R1A, OAF, RPL22, FAM171B, CMBL, ADAP2, BTBD3, UTRN, MAGEE1, HLA-DQB1, RRAS2, APBB1IP, JPT1, NPTX1, PTDSS2, RESP18, GMPS, TMEM150C, MAPK9, NRCAM, LAMC1, CHD6, POR, UBL7, ATOX1, THBS2, TNFRSF12A, NLGN1, TAGLN2, NIBAN2, LIMD1, KHDRBS3, RGS7BP, LGALS3BP, EXOC6B, RARRES1, OSTF1, XRN2, ANXA1, C11orf87, ALDH6A1, GDI1, TIE1, MYO9B, MPEG1, EPN2, SATB1, DACT3, GRIA3, CFAP20DC, IWS1, NCKAP1L, CASP1, ARL11, CRTAP, ITGB2, ANXA2, NIPA2, CHCHD10, CHODL, ENPP2, ACSL4, ASPNAT, OLFM1, CLIC1, MMD2, TMEM140, MPZL2, VIM, ATP23, FRS3, COTL1, RPIA, SF3B5, PREPL, SPOCK3, PLXNB2, TMEM163, GLS, F3, PPP4R2, SLC4A3, GRM1, RAB27A, HNRNPA3, FNBP1, INA, GPR37, CPLX1, APOOL, HK2, TMEM200C, CYP20A1, PCP4, TMEM41B, ZBTB11, GPRASP2, IFITM2, ADAMTS1, CNIH4, LY86, DYNLT1, MDFIC, SEC61G, CALCA, ARHGAP17, GSTO1, HOXB6, DDIT4, PCSK1N, RACK1, FBXW4, CALB2, KCNAB1, RXRA, RPL10A, THSD7A, NHLRC3, CA2, ADAM15, C1QA, FRMD5, BIN1, MYRIP, BAALC, ACOT9, VCAN, SEC13, PRKCH, SLC12A5, LGI3, GPR158, MPV17L2, CLEC2L, RAP2B, DYRK2, SEMA5A, MAF, CCK, YWHAG, ACLY, SPTLC2, SERPINI1, HSPH1, PINK1, DAP, CTSB, LIMD2, NRXN1, RIT2, STK39, MCL1, CCDC136, RBMS3, BLNK, NR3C2, FXYD1, SRPK2, WDR47, IDH2, IER5, GLIPR1, ANXA11, MRTO4, RNASEH2B, NIT2, RAB4A, DERL1, SPOCK2, COL12A1, TMEM123, ME2, RAD18, STMN2, PHOSPHO1, NDP, ASH1L, SLCO1C1, PXDN, KLC1, RDH10, DIXDC1, NFASC, ST8SIA3, PHLPP1, ATPAF1, P2RY6, PIP4K2A, KIFC2, MAGI2, NTRK2, GAD1, NME6, CP, FYTTD1, PPFIBP1, UBN2, C18orf54, PF4, DAB2, LGALS1, CARD19, MEIS2, RND2, CCN2, GUCY1B1, SYNCRIP, SGK1, SBNO2, DPP7, LDB2, PRDX5, UCHL1, TGM2, MAP2K3, ME1, MGAT2, PRKCB, GNG3, SNRPN, MAN2B1, RNMT, F5, CARHSP1, NES, TRIB1, SNX8, TMEM176B, SSR4, C1QB, DAAM1, LYRM2, VAT1, CIB1, OPLAH, MFAP3, SNCA, TYW1, SCAMP1, GCA, USP33, NACC2, FAM3C, ARHGAP5, EDEM2, MRC1, FAM120C, RNLS, GPD1, GCNT1, PNKD, EDNRB, NUBP2, DTX3L, SV2A, PAFAH1B1, GPM6A, HCN2, SSTR1, C21orf91, LPAR6, AGTPBP1, FADS1, BHLHE40, SLC4A4, PCDH19, PCMT1, TTYH1, SNX7, TIMP4, LYVE1, SLITRK1, ABCA1, PLOD2, DPH3, RHPN2, ARPC3, HEXA, PNMA8B, PBX3, GLRB, PLEKHH1, TIFA, MEIS1, HYCC2, CAMK1, CNDP2, HHATL, HSPA1A, STK10, EZR, DUSP26, GABARAPL1, SDF2L1, GBE1, NDRG2, RAN, CALB1, POLR2D, CEND1, METRNL, ZDHHC20, CHURC1, SLC5A11, TRIM2, CLCN3, PFDN2, TSR2, CCDC93, ATP2B2, KDELR1, SLC25A24, APAF1, ELOVL4, SYNE1, LIMA1, SLC25A27, MT3, ELAVL1, SKA2, KCTD9, TMEM86A, LRP10, FBXO9, ABHD8, SNPH, RBMS1, FBLN2, NAGK, CD47, PADI2, PLCB4, MAP1B, LRP11, NEK6, FCGR3A, SLC9A6, EXOSC8, PGLS, KPNA2, NRIP3, ARHGAP11A, NXPH1, ATL3, TGFB2, IFNAR1, TSPYL4, ART3, BNIP2, CUX1, UCP2, HMGB2, PTPN12, SYNJ1, NOP58, REEP5, TPMT, OGFRL1, ANXA7, CAMK2G, EBF3, PNO1, RPLP0, LITAF, MAP3K1, SASH3, RFX4, ARG1, MGST2, TRAPPC2, FLI1, CTSV, ZWILCH, LMCD1, RTN3, GADD45A, CALU, TGFBI, TRIM16, ARF6, S1PR1, HDLBP, PHGDH, RTN1, YBX1, PDPN, RLBP1, FBN1, TBKBP1, CYBA, ERMN, RAB3IL1, TUBB3, SLC24A3, TST, FAM110B, GPR37L1, S100A11, PANK1, STXBP1, RAPGEF3, IGF2R, RUNX1T1, IL18, GABBR1, TMEM38A, EHD4, NXT1, PRKCE, RAI14, TEP1, EIF3D, KLF15, KRCC1, COL1A1, LRRC40, LTBP1, ERP44, SPRYD3, WDR36, SNCG, SSR2, PTGR1, CTNNAL1, INPP4A, PCDH17, KLF6, CDH10, STOM, STT3B, AK2, RALB, FCER1G, NUP88, PAIP1, PFKM, ELMOD1, CLN5, CLDN10, PDRG1, CTTNBP2NL, OPCML, RAB20, PSMC5, SLC29A3, CTSA, GABRA2, CORO1C, DSCC1, F13A1, SNRPG, ICAM2, LHFPL2, CTU2, TNK2, SHC1, TIMP2, TMOD3, DDX41, FKBP15, USP32, GRK6, TM4SF1, PFKP, SPTBN1, ELOVL2, TOM1L2, ZRSR2, GPRASP1, GRB14, RIMBP2, KLHL8, ERCC1, TRIP13, TLN1, PPIL3, TMOD2, HNRNPF, CCDC88B, APH1A, MMP2, MLEC, SNAP23, ESYT1, CSDC2, GM2A, GTF2H4, TNFAIP8, FNDC3B, SLC39A8, CD99L2, DHCR24, IPO5, JUN, TCEAL1, LMBRD1, LRATD1, BTG2, ARMCX1, PPP1R15A, TMEM59L, MKNK2, DSTYK, MOBP, ZBTB4, KLHL7, DNAJB14, TFPI2, EGR1, PTBP2, PDCD11, FRY, RUFY3, PRRT1, NID2, RBBP8, SCG2, AGTRAP, PABPC4, TMEM50B, FOS, NIPSNAP3B, OSTC, RAPGEF5, MYD88, PDS5B, CR1L, LASP1, CAMTA1, GNS, POLR2I, RANBP6, NNAT, LRSAM1, SLC31A1, PRKCD, AQP4, SV2B, SLC30A3, ENPP4, ENO2, FYRD1, DNAJC3, HCFC2, CSF1R, DPAGT1, PLA2G4A, TP53BP2, PKN1, RPS15, KCNA1, SMARCC2, FGL2, SCN4B, ANK3, TMX4, RUNDC3B, CUL3, SAT1, SLC30A9, CELSR2, POLD4, CAPG, MAGI1, NTM, SLC41A2, KIF3A, CCNC, TSPAN7, WASHC3, DNAJC6, SAR1A, TRH, PALS1, SRA1, CHSY1, CACNB2, CYP1B1, PGM2L1, LPXN, PLD3, AHI1, EGLN3, SSR1, LCP1, SLC22A17, AP1S1, RAB26, USP1, TMEM43, RPN2, PACSIN1, MAPK10, EZH2, RCN3, ATP1A3, COL3A1, VWF, THOC6, TNIP2, USP29, CH25H, MDC1, FAM168A, HCLS1, FGF12, TP53, PLS1, PCDH8, PCTP, RAB9B, SCLY, CHGB, VRK1, CENPL, FBL, FAM174C, ARAF, S100A1, TMEM151A, GALK2, APBB1, CDCA3, NUS1, RARS1, MAP2K4, C1QC, PA2G4, NT5DC2, PLCB1, EML3, IGFBP3, HAPLN2, CSF3R, PEX5L, FHOD1, ITGAL, SEC61B, SPARCL1, FDFT1, TEX261, RAB8B, TSPAN2, CORO7, ARPC1B, SEC11A, MYH9, SIDT2, ZNF423, RSRP1, MAP7D2, CAVIN3, DHX36, COLEC12, S100A10, COL4A1, DDX21, BTBD1, HEBP1, IER5L, TOPBP1, CPEB1, SHANK2, RET, GLUD1, SOD2, PAQR6, TAGLN, TTC3, AKAP13, SLC2A13, STAU2, TIFAB, PRCP, AKR1B1, ARHGDIB, PLK4, ELK3, S100A6, ACTN1, TNFRSF1A, MLLT11, ABCD2, SMPDL3A, LGALS3, EEF1A2, PPP1CA, CD53, SFXN5, HSPA4L, ZFTRAF1, FAM8A1, ACP6, USP24, CDC42SE1, ITFG1, KLHL4, NFKBIE, ARPC2, ARHGDIA, SCARB1, TPD52L1, NEBL, KCTD3, NEFL, CTSD, SCD, EIF5A2, HNRNPH3, RIN2, CD63, SMC4, GPX1, EEIG2, RAPGEF4, PPP4C, NAP1L2, CX3CL1, SEC61A1, SYT3, GCH1, CCND1, TSPO, GPR84, THBD, MSN, SLC25A39, ANKRD49, XDH, CNTN1, SIRT5, SPAST, UGT8, DNM1, TECR, DTX4, BEX3, CAST, PIK3C2B, SYNJ2BP, SALL2, HCN1, RORA, SND1, ACYP2, LSM8, HLA-DRA, CFH, ASTN1, SHKBP1, TMEM35A, SLC24A2, TAF10, OGN, VAMP5, B3GALNT1, PRDX4, PGRMC2, ERAP1, CGNL1, PSME2, CADPS, LMTK1, ETS1, SCN1B, ANK2, GAS2, UBE2O, NHP2, HERC3, AP2S1, CASTOR2, TLR4, NOS1AP, PLPP5, ADAM17, ACAA2, TUBB, MAL, TWF1, RAB5IF, PRXL2A, P2RX4, LMNB1, RBIS, LPCAT3, IFNGR2, PROCR, WDR1, IL17RA, PYCARD, LRRFIP1, DNAJC27, NIP7, RPS4Y1, DGKB, FAM120B, TMEM134, SOX4, EEF1D, ABCC4, SPTBN2, SECISBP2L, TNFSF12, PTTG1IP, GKAP1, PLEKHB1, HHEX, LRRC59, NT5E, RHOC, ALDH3B1, NAP1L5, MOGS, IQSEC3, ELOVL6, CD59, CBLB, RPL18, APC2, GDA, GMFG, GNB1, LMNA, PCDH18, FKBP5, EIF1B, CBFB, NKIRAS1, DGKG, FXYD7, S100A4, LMTK2, GCNT2, MAPRE1, SERP1, KCND2, BAZ1A, GNAI1, TYROBP, TRAM1, CREBL2, IL10RB, FEZ1, ZYX, PTAFR, CD36, RPA3, FGF9, TCIRG1, RMND5B, CYP51A1, ISOC1, ELOA, SMARCA2, CYB561, SYT1, SCARB2, NUDT11, SRM, CCNB1, PRKACB, SLC10A3, SURF4, PLCL1, CRYZL1, FKBP1A, DNAJA1, APLP1, SRXN1, SMAD7, EIF3C, GRN, GOT1, PDIA6, RAB6B, ZNF362, COL1A2, REEP1, IFNGR1, SNRPF, TMEM100, IFI30, EIF4A2, ATL1, TMEM268, TGFB3, PJA2, PURG, FAM131B, NT5C2, CITED2, ZFYVE26, FXYD5, TMCO6, NUP37, ATP1A2, MAPRE3, CMTM6, ST14, CCNG1, VSNL1, TUBA4A, RRAGC, PROS1, CDH11, C1orf216, GABRG1, RNASET2, KIF11, SYP, PYGM, PPP3CA, JAM2, NME2, HNRNPA1L2, NDN, LRRC4C, POU3F3, B3GALT5, FGFR3, PTPN2, PRSS23, SIVA1, FN1, SLC7A7, IL33, ARHGAP45, FUT4, CLIP4, SEMA3C, GPR85, EIF2S1, RNF180, MCM4, ANGPTL4, MAPKAPK3, HAP1, LRMDA, PGGHG, SP110, SNRPB, ATAD2, SCPEP1, TMEFF1, SLC25A25, GNB5, PSMB10, CDKN2C, ZMAT3, LAPTM5, NINJ1, CPOX, OMG, CLSTN1, RBM3, SST, CSTB, DHTKD1, NCK1, PELI2, AGFG1, TMEM130, DCUN1D4, ENTPD3, ATIC, PEG3, DLGAP1, NID1, ACSL5, TMEM97, SHROOM2, HNRNPAB, LMO2, OPALIN, PPP2R3A, VCAM1, TMEM229A, ANO6, OTULINL, MYT1L, PPTC7, BCAT1, PCNA, S100B, G6PD, GSTA3, C3AR1, ZNF180, SKAP2, ACSS2, P4HB, PTGFRN, LGI4, SLC6A15, EMB, SLC30A7, FA2H, ZCCHC12, GRIN2C, LIMCH1, SF3B3, NECAP1, SNX2, SLC66A3, ATP1B1, PLD1, CUEDC2, BMP7, HTR2C, SLC38A2, VAMP8, ATMIN, DBP, MEMO1, KIF5C, PFN1, ABCA2, CIB2, CREG1, PDLIM1, PTPRD, PDE3B, NRSN1, ETNK1, AIF1, PXN, PAMR1, SOAT1, TTPAL, CNOT6L, SCAMP2, PTPRC, MFSD1, TTC33, AKAP11, DDOST, DNAJA4, TES, SMC2, PNPLA8, NCOA1, TLR7, SLC45A1, EIF4A1, CYFIP1, PRKAR1B, INPP5D, TLCD1, COMT, PTPN18
